Paper: PMC10361981
Gene lists read by software from the paper's tables and supplementary files (Rummagene). Names were converted to human gene symbols, whatever the organism studied; row order is not kept.

Column: 41419_2023_5981_MOESM1_ESM.docx-1-Genes
Caption: phosphatase 6 (DUSP6) and elevated the level of p-ERK compared with the control (Fig. **1**)  Supplementary information
Genes (5): GLS, GLS2, MYC, SLC1A5, STAG2
